Paper: PMC5561747
Source: Rummagene, which extracts columns of genes from supplementary tables. Genes are given as human symbols even where the study used another organism, and not in the table's order.

Column: 13065_2017_Article_300.nxml--Plant_extracts
Caption: phenolics compounds, flavonoids and % yield contents in various fractions are exhibited in Table **1**  Antioxidant effect (EC50) on DPPH radicals, superoxide radicals, total antioxidant capacity and hydroxyl radicals of methanol extract and soluble fractions of C. opaca leavesScavenging ability on DPPH radicalsMLCHLCELCCLCBLCALCAscorbic acidRutin
Genes (5): ALLC, CCL19, CLC, CXCL13, MLC1
